Paper: PMC12618045
Gene lists read by software from the paper's tables and supplementary files (Rummagene). Names were converted to human gene symbols, whatever the organism studied; row order is not kept.

Column: v1.xml-Table_1-Patient_ID; v2.xml-Table_1-Patient_ID
Genes (8): C4A, C5, C6, C3, C2, C7, CD4, SLC25A5
